Paper: PMC10740393
Source: Rummagene, which extracts columns of genes from supplementary tables. Genes are given as human symbols even where the study used another organism, and not in the table's order.

Column: pnas.2316467120.sapp.pdf-12-Unnamed_0
Genes (7): BLK, FGR, FYN, HCK, LCK, LYN, SRC
